Paper: PMC13327467
Source: Rummagene, which extracts columns of genes from supplementary tables. Genes are given as human symbols even where the study used another organism, and not in the table's order.

Column: JCLA-40-e70250-s002.xlsx-SNP-Unnamed_15
Genes (1150): CX3CR1, SLC16A9, BTNL8, METAP1, ARHGEF3, EIF3B, MMP3, CLSTN2, HAND2, TPRA1, ADRB1, MMP16, SLC35H1, EVA1C, PCSK5, LNPK, AMOTL1, IP6K3, NTMT1, CRNKL1, ABHD2, CD274, ZIC4, P2RY2, PFKFB3, POLR2F, LNX2, NCR1, PTEN, UVRAG, PPEF2, PTPRD, SHISA9, ARID1B, SLC40A1, FAT4, SLC9A4, REEP3, GFRA2, TMEM114, DDX18, TRPS1, DUSP15, NECTIN1, IL33, GCNT1, ABCA6, ELAVL1, CCND3, SORCS2, ID2, UBE2J1, ATP8B1, CTAGE1, TSNARE1, PRDM8, KIAA0232, SIRT2, USP6NL, RANBP3L, TMPO, SAV1, DCST2, MAGI2, USH2A, OR11H4, MRPL39, SLAMF1, LGR6, LPP, POU5F1, EPB41L2, ASGR1, APOC1, FTO, FUT8, SLC28A3, SMTNL2, PRR15, CSF1, ATXN2, LINGO2, HSF2, SLC6A6, CDK13, NDN, PAH, LPAR3, CCR2, MACROD2, EYS, PCIF1, SGK1, SNX30, SPTLC3, OSR1, PCDH7, ATP10B, TNS3, C8orf34, CAND1, TRPC6, CARD18, SH3GL3, DSCAM, ST6GAL1, GRIP2, TNFRSF11B, DNAH8, ZFPM2, CIDEA, CNTN6, ZFP64, NALF1, MCF2L, PCDH10, NUDT12, CDCP1, RBFOX1, SPRY1, CPVL, POMZP3, SALL3, LMO4, CCDC59, CCL28, GYPC, TTPAL, AMPH, IL7R, TAC4, MKX, HDGFL1, CA5A, SNX18, ASB3, SETD2, DYRK2, HK2, FTH1, KNG1, NTRK3, ZNF423, GLRA3, COL24A1, ADA2, TTLL10, NGEF, CHST9, IL10RA, PBK, CST1, FBXL17, CDC73, FOXF2, CDH20, MOB3B, SLC7A2, TNFSF11, CTLA4, GRK5, SNTG1, LRRC4C, NFATC1, ZNF333, ISCA1, UGGT2, AMY1C, TCERG1L, PCSK1, RNF144B, MAML2, KCNJ6, WDR88, BCL2A1, TMC2, SLC22A5, CCL21, ANKRD62, CH25H, WDR11, NT5E, OPRM1, IL36R, TBC1D26, RNGTT, SLC37A1, CPNE2, BACE2, PDX1, COLEC10, AKAP6, DDX1, MOGAT2, AHNAK, ATP5MJ, PPP4R4, GTPBP4, SORCS3, REV3L, NAV2, DIPK2A, BCL2L11, CDH18, TMEM123, TNIK, RUNX1, SUMF1, PABPC4L, UFM1, EPHX2, TUBA3E, LRP1B, ASIC2, ZBTB16, PSMG2, EPSTI1, GPAT3, DYNC2H1, AFDN, NRXN1, EIF2B5, TENM3, PRR5, NFE2L3, RHBDD2, ACKR1, PTS, POC5, PRLR, MEF2A, CA12, ADAMTS18, CCDC66, ZNF407, XKR4, ARAP2, HACD1, RAC1, RALGAPA2, CADM1, MYO3B, PDK1, SLC2A6, RBMS1, PPDPFL, NUDT6, KLF15, PAPOLA, SCG2, RRAGC, TRIM63, SPINK5, CHD7, OR9K2, SHROOM3, TFCP2L1, RAD51AP2, MYO7A, CCL20, ROPN1, CRPPA, PRRC1, TNIP1, DACT2, CCL2, NKAIN2, WFDC1, C10orf90, GRAMD2B, CGNL1, SLC9A9, UBXN2B, BCKDHB, SEC24D, FGF5, PADI4, SNX21, DLC1, GALNT18, HCN1, PARD3, RREB1, HIVEP2, SYNDIG1, BMAL1, ADCYAP1, PTH2R, SGCZ, TIGD4, FLT3, PPFIA2, SEMA6A, IRX4, VPS37C, FLACC1, ROR2, GAB4, RPS6KA2, DNER, GCAT, IL10, CTPS1, GOLGA5, RAB7A, C2CD3, HMCN2, SMAD9, LAX1, NAF1, PDHB, ZFP36L1, MFHAS1, SCN8A, TFEC, MAPK8IP3, CHLSN, GGNBP2, FAM174B, SPTLC1, SYNPO2L, ADAMTSL3, UNC5CL, HES1, HS3ST3B1, EGLN3, TBC1D22A, SUFU, UBE2L3, ZNHIT3, SLC38A4, PTPN1, RMND5A, NFATC2, SORCS1, MSX2, SLC22A4, CCL23, SLC39A12, ZIC2, KIF4B, GBE1, NLRP2, CFAP299, PRR16, BANK1, FAM241B, XRCC2, PRDM4, SLC46A3, CNTNAP5, OBP2B, PRMT3, CXCR5, TEK, RASGRF1, ANKS3, EDIL3, TSPAN11, PPP1R3B, CLMN, EPHA4, RAPGEF4, OR10H5, NTRK2, KLF17, CBLN2, ANKRD50, GREM2, PLEKHM3, ANKRD33, E2F3, TIPRL, RCOR3, KCNC2, POLR1A, FZD4, JMJD1C, IL12B, KCNJ10, LY9, DGKB, GIMAP8, DUS3L, LMO3, NOL4, HLA-C, CORIN, KIF1A, ANK1, LRPPRC, DSC1, HOMER1, PEX2, C4orf51, IRF2, HGFAC, IL26, MMP27, HBQ1, TRMO, FRG1, PSMD3, CEP170, USP10, EMP3, HLA-DRB5, FSTL4, CTNNA2, CCL13, NABP1, DAB2, SERPINA1, GAP43, ETV3, C16orf95, SAMD12, HELZ, ACVR2A, RNF6, PRRX2, ISX, PIP4P1, APIP, TAGLN3, PPARGC1A, IGF2BP2, TDRD5, GYPB, FOXB1, IL15RA, METTL4, MYRIP, SEMA3C, DMRTA1, TMEM171, CD151, GRM1, CHD3, BCAT1, N4BP2, DOCK8, SHH, COL27A1, KLKB1, FAM241A, NPHS2, KIRREL3, CSNK1A1L, ZNF304, ADAMTS9, PCDH17, SP2, DKK2, DNAH14, PALMD, TLL1, ROBO2, SVIL, WDR7, ATXN7L3B, KDM4C, ZC3H18, PBX3, ZNF80, SH2B3, TNNT3, CIC, CCL3, KANK2, TRIB2, CDH13, NLRP6, MEF2C, TGFA, B4GALT1, MAX, SLAIN1, DUSP6, FHIP1A, SLC25A24, GRID1, MS4A10, ADRA1A, ADAMTSL1, TLR1, ADGRL2, SEC14L1, ARID1A, LDLRAD3, PRDM13, ADGRB3, PLAUR, RAD18, KCNB2, LILRA4, PIK3CD, SEMA4D, RBM19, GPC5, SP4, PLD5, ESRRG, LTBR, RNF144A, HGF, CD244, IL1R2, ZHX2, ARPP21, U2SURP, VGLL4, PLPP3, CCR3, OLIG1, TMEM132C, COL22A1, TNFSF14, CREB5, CYBRD1, ASTN1, GRIP1, SLC44A3, ATOH1, KCTD1, TMEM17, ENTPD7, TSPAN8, ZSCAN23, SPATA31D4, B3GNT2, MKRN3, SNX13, STAB2, TLE1, CYP24A1, EEF2KMT, CDH11, UGT2B11, PITX1, IL1RN, RNASE4, SMAD6, HHEX, ZNF263, AADAC, PON1, CYLC2, SLC35D2, PLPP1, NBPF12, GGTLC1, RGS17, NACA, LCORL, C6orf15, DTD1, CD34, CDYL2, CNTN1, AEBP2, TREML2, SH3PXD2A, UAP1, CDH2, CCL11, TPCN2, NDUFA12, DCC, SULF2, KCTD12, DHX35, RAPGEF2, SPATA16, BCAS1, MMP10, CDYL, MAN2A1, PPP6R2, SMOC1, CUX1, TAPT1, CACNA2D3, EFNB2, MAPDA, ZNF569, QTMAN, NOP58, RUNX3, GDI2, LAMC3, CNR1, TCF21, NXPH1, MAFB, PRKG2, PSG9, ARK2N, NOP56, SCFD2, KAZN, IL7, VTI1A, ZNF519, PEBP4, PDE4D, TMEM182, RPH3A, GLIS3, PLEKHG5, COMP, CTNND2, MBNL1, L2HGDH, RBPJ, CREM, FANK1, ELK3, MFNG, LRRC75A, SOX14, KRT85, LGALS3BP, SULF1, HEATR9, FERMT1, LIFR, ABAT, PLEK, ZEB1, FGF18, IL6R, BRINP3, CD6, AP3D1, S1PR1, MICB, SHCBP1, RNLS, SDK1, CENPF, AGAP6, ZC3H3, POM121L12, CPN2, C12orf42, MINAR1, DPP6, ANKRD30B, C11orf65, ATPSCKMT, CCR7, FUT2, ACO1, TBX15, PMP22, ZNF608, ADGRB2, LIPI, CAT, SLC24A4, MGRN1, TET2, CDH12, FNDC3B, BASP1, TAFA2, KCNJ15, MED10, HBG2, ROBO1, BAIAP2L1, GYPA, SGSM2, AKIRIN2, NAV1, C16orf96, CCER1, RBM17, KCTD6, SPOCD1, BRD1, MAF, NUB1, BLK, APBB2, MMP13, PRKCE, RPN1, FBXW10B, PCDH18, SPINK2, GSTM5, MRPL14, DISP1, POU3F3, PLG, ABO, MAL2, RAC2, CASP3, CD72, TAGLN2, EFCAB5, ADAMTS12, LRRN2, GRHL2, TNFRSF9, RASGEF1B, ATP2B2, HAS2, ADGRL1, FGF9, ZNF624, SYT16, STC1, NT5DC3, ZNF804B, SCGB2B2, NHERF1, BCAS3, CFAP61, UGT8, SNX9, NOLC1, SOD3, BTC, FYCO1, CCDC146, CCRL2, ZNF532, ENO4, ZNF462, CNIH3, CLEC4M, FCN1, LPA, CD40, PLTP, STX18, XPNPEP1, RNF32, NEDD1, ANO2, TNXB, RIC1, FAS, SIX3, RMND5B, TAFA5, P2RY1, ARSA, PHF14, C8A, HGSNAT, CXCL8, IGFBP3, GABRB3, CARD10, COL4A4, ANKFN1, LTA4H, TXNL4B, PAX7, DMRT2, COXFA4, NOTCH4, WFDC2, LILRB2, FAM78B, CCDC122, KIF13A, MAB21L3, CPA6, TSPAN15, PXK, CRYBB2, PRKCQ, STK32A, STIM2, ZNF516, SERTAD2, ASNS, NOAZFP, B4GALNT3, ARAP3, TMPRSS11E, CLEC17A, PPP2R5C, ST3GAL3, MTAP, FCHSD2, CCDC63, MOCS1, NPY, ERICH4, OLFM3, TRIM15, S100A9, LUZP2, TP63, XKR3, SPNS3, ESRRB, PRELP, ARHGAP42, WAC, PDE8A, ACAD11, TLE3, FBLN1, GCKR, MEI4, FAM76B, RPH3AL, MTHFD1L, PSKH1, ADAMTS5, CUX2, SLITRK6, ST3GAL4, PPL, PID1, DARS1, ABCA1, WWOX, MMP20, CCL8, IKBKB, PBX4, NAALADL2, ERG, NGF, NLRC4, CTSL, PSMG1, TGFB1, CXADR, PLEC, NSMCE2, SLC12A5, APOH, GDNF, ID4, FBN3, MYT1L, INSL4, ZBTB38, KCNQ1, MYH3, LARP4, PUM3, TNFSF8, STK3, PRKN, DOK4, ABCA13, MTRF1, DCUN1D5, PTPRS, FHIT, TNFRSF10A, ATP23, BACH2, CETP, EXOC2, TFAP2C, SPI1, TENM2, SBK1, FOXF1, CACHD1, DIRAS2, PECR, SENP6, LIMS1, GADD45G, UBR3, CXCL5, C17orf67, CNBD1, GUCY1A2, TACR3, ATP1B3, GLT1D1, LIN7A, LRATD1, SLC39A8, ZFPM1, GPALPP1, DLG4, RMDN2, IL38, ADARB2, KCMF1, PRKCB, PCDH9, CENPC, LRRK1, ZNF704, AGAP1, CMKLR2, TFF1, SLC38A2, OPCML, C3, DUSP10, BBS10, POU2AF2, DCDC2C, RANBP3, KHDRBS3, CSGALNACT1, BARD1, RASSF2, CAST, DRD1, BMP6, ADGRE3, ADAMTS1, ZNF484, SCUBE1, RAD51B, FLI1, SOX6, TRAF3, CFAP20DC, NETO1, CLVS1, MKI67, SLC34A1, PTPRT, CTSO, TEX9, TMEM135, TTC8, NXPE4, PLD1, PKIG, HORMAD2, PEX10, KLF2, ING5, CCDC190, WDPCP, GRXCR1, HLA-B, RAD17, PLCG2, CCNG1, AHCYL1, NOD1, DNAJC13, ADGRV1, HLA-DQB1, CSMD1, DNM3, CXCR4, VAV1, CCDC60, DUSP16, IFNA1, CELSR2, BLID, KIF6, RPL9, MLXIPL, SCARB2, FGF23, TSN, CFH, VRK1, HLA-DMB, GARIN4, ZBTB20, MEIS1, PLAC8, PLEKHG6, ANKRD6, SYNE1, ADA, UBLCP1, SPPL3, DTWD2, ELAVL2, GPR12, MEF2D, CGRRF1, CST5, ADAM12, H1-7, SLC43A2, HLA-DRA, SLC30A8, ANTXR2, KIF26B, MMP8, BRD3, MED12L, ATG4C, CTSB, TBC1D3F, GPM6A, MTHFS, C7orf25, COX7C, SLC29A3, CTNNA3, ZNF497, CECR2, SULT1C2, SLC39A13, THBS2, GRIK3, SGSM1, NRG3, CXCL1, QTGAL, EXD3, C1orf174, POMGNT2, GRB10, KCNMB2, USP25, EIPR1, MBL2, GRK6, NFE2, HTR1B, C12orf75, PRDM14, COLEC12, RCN1, LGALS3, WWC1, TIAM1, PRKAR1B, KIAA0586, LCLAT1, FTMT, AMPD3, CFAP161, LRRIQ1, N4BP1, BHLHE40, PTPRN2, SYT1, A1BG, PRKCA, CCDC175, KIT, SLITRK1, PHB1, HLA-DRB1, EYA1, CLK1, SDAD1, OR52K2, LLGL2, RSPO3, TRIB1, RAB2A, SPRED2, PRDM16, LMAN2, CNTN4, NRXN3, TRERF1, TMTC2, DCPS, RHOJ, TRIM36, ZBTB7C, INTU, NRXN2, ETS1, VAX2, TSKU, DAZL, TAC3, DLGAP1, FCGR3B, PLLP, DENND5B, TNFSF12, CEMIP, KHDRBS2, HLA-DQA1, BTBD9, JADE2, LTF, IGFBP7, IFTAP, CHL1, MUC22, ST6GAL2, MYH15, ZNF837, TNFSF10, LYZL1, PERM1, TSHZ2, OBSCN, DST, DMRT1, SOX5, HNF4A, CDH8, DLG2, TMEM132D, ARMH4, EXOC6, HTR2A, KLF6, EEFSEC, MFSD1, UNC5D, COPG2, MARCO, PKN2, PTBP2, HAAO, MRPL36, SPDYE5, TRAF7, LDLRAD2, MICA, C4orf33, PDHA2, FLRT2, FUT3, PLCB4, MYO16, CCL1, ING3, COG5, FGF21, PRDM5, CAMK4, KSR2, PLEKHF2, GALC, MAP1LC3B2, SCTR, PPP4R2, GRAMD1B, B4GALNT2, S100A7A, RSL24D1, SMIM21
